Paper: PMC7331169
Gene lists read by software from the paper's tables and supplementary files (Rummagene). Names were converted to human gene symbols, whatever the organism studied; row order is not kept.

Column: 13059_2020_2080_MOESM1_ESM.docx-15-Gene
Caption: Genomes were sequenced to **1**  Additional file 1: Figure S1. K-mer distribution. Figure S2. Detailed sampling map of all sequenced individual. Figure S3. Treemix phylogeny and variance plot. Figure S4. Introgression segments into llama (fd). Figure S5. PSMC plot for all four SAC species. Figure S6. MSMC plots for (a) guanaco; (b) llama; (c) vicuña; (d) alpaca. Figure S7. Manhattan plot of selection signatures detected in the comparison between vicuña and alpaca (XP-EHH upper, FST bottom). Figure S8. Manhattan plot of selection signatures detected in the comparison between guanaco and llama (XP-EHH upper, FST bottom). Figure S9. Comparison between region-wide FST and SNP distribution among wild ancestors and domestic relatives for the OR5 and OR2 olfactory receptor family. Figure S10. Comparison between region-wide FST and SNP distribution among wild ancestors and domestic relatives for the HoxD gene clusters and OLA1 gene related to morphology development. Figure S11. SNP distribution among wild ancestors and domestic relatives with evidence of introgression from llama to alpaca on Chr10. Figure S12. SNP distribution among wild ancestors and domestic relatives with evidence of introgression from alpaca to llama: CORIN, FGF21, GNAS, TAGLN. Figure S13. cDNA sequence, expression histogram, Western Blot and protein expression histogram for the alpaca skin FGF5 expression analysis. Figure S14. The phylogeny of South American camelids with segments of high guanaco ancestry removed from alpaca genomes. Table S1. Statistics of the clean data for the de novo genomes. Table S2a-c. Assembly statistics for each species. Table S3. Genome coverage assessed by transcriptome unigenes. Table S4. The BUSCO results of the three new assembled SAC genomes. Table S5. K-mer analysis. Table S6. Aligned sequence data for de novo genomes. Table S6a. Aligned sequence between the de novo genomes and related species: pairwise whole-genome alignment was performed using LASTZ. Table S6b. Synteny analysis for aligned de novo genomes. Table S7a-c. the number of predicted genes for each species. Table S8. Sampling details. Table S9. Resequencing data summary. Table S10. ABBA-BABA statistics. Table S11. Introgressed segments from llama into alpaca using fd and LAI. Table S12. Introgressed segments from alpaca into llama using fd and LAI. Table S13. Introgressed segment and genes showing low and high LAI introgression on the inferred X-chromosome of alpaca. Table S14. Selection signatures detected in comparisons between vicuña and alpaca (XP-EHH). Table S15. Selection signatures detected in comparisons between vicuña and alpaca (FST). Table S16. Selection signatures detected in comparisons between vicuña and alpaca (overlap between methods). Table S17. Selection signatures detected in comparisons between guanaco and llama (XP-EHH). Table S18. Selection signatures detected in comparisons between guanaco and llama (FST). Table S19. Selection signatures detected in comparisons betwe [...]
Genes (261): ANAPC5, MRPL12, PLOD3, IFITM1, ATG16L2, OR51B6, LHCGR, GPR37, PTDSS1, ERICH1, MMP26, GPR45, HGF, PHF20L1, TBC1D7, LRRC45, OR52D1, RPS3, NPLOC4, SOSTDC1, COA4, SKP2, IL18BP, FRG1, LRRC51, ARAP1, COG5, RGS13, RASA3, LAMTOR1, EXOC4, P2RX4, GCGR, RBM15, CD36, PDGFA, AKNAD1, OR51G1, MC5R, ZCCHC14, ARL16, IKBKE, PDE6G, GRAMD4, SULF2, P2RY6, EXOC8, FOXO1, PRR11, DARS1, ENTREP2, ATF2, YAE1, OR51T1, PHACTR1, FIS1, MRPS9, SSU72, PRKN, CIRSR, ARHGDIA, SLC25A10, OXLD1, BRMS1L, SLCO2B1, TRIM13, OR52A5, OR51S1, ANAPC15, NOTUM, MIMS1, TRIM68, SRP14, SLC16A4, RABGEF1, OR51V1, OR52E2, MCM6, HGS, DOCK2, C2CD3, R3HDM1, MICALL2, STON1, SLC25A15, CAMKK2, CHN1, MYADML2, IGFALS, OR52E1, SLC25A34, PGM2L1, MTERF3, CCDC137, EGLN1, CHRNA1, OR2AT4, KCNK9, CACNA2D1, NUS1, PRKG2, BICC1, TMEM82, RANBP3L, KHDRBS3, ANTXR2, HBE1, SUPT3H, FAAP100, RPL29, HACD1, SCRN3, PHTF2, PKHD1, OR52B4, MRPS31, NAA11, PPP1R21, P4HB, CENPX, FGF5, PHOX2A, FCHSD2, TFAM, VGF, GABRA5, OR52I2, MRPL1, SRARP, PRDM8, OR52A1, CRPPA, OR51B5, XKR5, HBB, PGAP2, OR52K2, RAB6C, GPR155, MAP1LC3B, SLC38A10, GABRB3, ZNHIT1, OR52E4, OR51B2, TRAPPC8, CHCHD3, BLMH, GDPD5, PAQR3, RNF121, OR51A7, FASN, OR51F1, KPNA2, MSH2, RGS1, ART5, FOXN2, EVX2, NTRK2, ARHGEF17, TBC1D22A, SPEN, KCNE3, TG, RELT, MSH6, FOLR1, LNPK, NPB, STARD10, NADK2, IKBKB, TSPAN10, NUMA1, OR51D1, OR51G2, BAHCC1, C4orf33, MCRIP1, LRTOMT, FBLIM1, PPM1E, RAD51C, FSAF1, TEX14, PHKA1, SP9, GBP4, CBLL1, UCP2, GNPAT, OLA1, UBXN4, OR52J3, OR51I2, SLC1A3, CLPB, EPCAM, APBA2, TRIML2, CGRRF1, OR51F2, OR51E1, MCPH1, LIPT2, ALYREF, NFKB1, LCT, ART1, CLDN15, SIRT7, GK2, P4HA3, KCNRG, PLEKHM2, TPTE2, RNF34, NCOA3, MC2R, ZNF596, OR52P1, GTF2A1L, OR52R1, FZD3, DDI2, SLC26A4, TRAPPC9, POLD3, P2RY2, CERK, AGPAT5, GPSM2, PYCR1, SMG8, SERPINE1, CHMP6, GAPDH, SPRTN, FOXI1, ZFP42, SLC6A15, KLHL35, DUS4L, PCYT2, DNAJB13, GMDS, RRM1, FOLR2, OR51L1, DCXR, POT1, TRIM37, TDRP, FSCN2, NUP98, CEP131, OR51A4, KDM2B, UCP3

Column: 13059_2020_2080_MOESM1_ESM.docx-16-Gene
Genes (306): GNAS, ZNF850, HPF1, CST9, PRDM4, ZMIZ2, NFXL1, EHMT2, SUPT5H, HSD17B14, GZF1, CDSN, ZAR1, CTSZ, SECISBP2L, ANKS1A, KCNJ14, UQCRC2, FANCM, THEMIS, EID1, ATP5F1E, FRYL, PYGO1, SELENOV, MBOAT4, RNF207, NRXN3, NTN5, CDH6, DNAAF4, ZNF114, NFKBIL1, LEUTX, CLEC1B, GBE1, ZSWIM9, PPP1R3B, PAF1, FKBP3, TNF, CLEC12B, ZSCAN9, ABHD16A, LTB, HNRNPA1, C5orf22, PRRC2A, NUP43, RUVBL2, FCGBP, CST3, TIMM50, SPHK2, IFIT1, ZFP36, TEC, EID2, TRIM26, ZNF76, TAGLN, BAX, LY6G5B, TUBB1, SYNGR4, ADH5, ASCL4, MIGA1, HSPA1L, APOM, LY6G5C, NSFL1C, SERPINB4, LY6G6F, ODAD1, NEU1, SIRPB1, ACP7, RTCB, SPACA4, TNKS, VARS2, SIGLECL1, FGF21, DYRK1B, DCTN6, DHDH, ZNF184, RBCK1, KLK13, BMP5, IFNL4, THBD, ZSCAN12, SCUBE3, FUT2, ST18, SULT2A1, DBP, TRIM15, DDX39B, HSPA1B, TRIM10, PLAGL2, EDN3, BPIFB1, ARID2, SMCHD1, METAP1, OR2B2, H2AC12, GYS1, ZFP57, PAX3, MPIG6B, LEPROTL1, POLE2, ATP10D, CYP2A6, CABP5, LRR1, METTL15, ABTB3, SLC16A12, RNF214, FRMD6, SERPINB11, DYNAP, IYD, GABBR1, TBC1D20, GPANK1, DLL3, PCSK7, GRWD1, SDCBP2, C4orf17, BACE1, KLK14, MCCD1, LMTK3, FUT1, CD46, ELSPBP1, TMTC1, H2BC15, CD33, RIN2, CCHCR1, SLC44A4, RPL22, MTTP, MICB, EMP3, ZBTB11, SCAF11, ZNF391, OR11H2, NRBF2, KLK9, CYTH2, OR2B8, NKX2-6, VARS1, MIS18BP1, SIRPB2, BAG6, RNF39, ZFC3H1, TRIM40, NEXN, NPEPL1, NR3C1, MED29, OR2H1, EVA1A, GALC, CLEC12A, PRR3, POLR1H, MSH5, CNGA3, ICMT, ZBTB12, CLIC1, RASIP1, CD200, IFIT3, TRMT10A, SIK3, SORCS1, DROSHA, PDZD9, ZNF831, OR2I1, NIPAL1, TRMT10C, DNAAF2, ARHGAP26, PPP1R11, CCPG1, NRG2, LRP11, PEX16, TCF19, IFNL3, NCCRP1, GPX5, SARAF, VWA3A, OR2G6, ECPAS, HES3, SIRPA, CTU1, CFB, CA11, S100A11, PCMT1, ZSCAN31, TRIM39, TULP2, LATS1, MRPL19, NKX3-1, GKAP1, PRELID3B, SPDEF, CORIN, POM121L2, CSNK2A1, GABRB1, LIG1, RAX2, UBQLN1, PSORS1C2, DDR1, KATNA1, LTA, SLC35C1, GPX6, BSPH1, RPL29, LARGE2, MAMSTR, VWA7, FTL, TM9SF4, CEP164, BCAT2, NELFE, BEND7, CSTL1, RAB4B, PAK4, TMEM143, CD93, UBD, PIEZO2, SAPCD1, C2, SYCN, PWP1, PLEKHG2, ZKSCAN4, FTH1, NELFCD, CFAP61, EGLN2, POFUT1, FKBP1A, PPP1R15A, SIDT2, WRN, OR10C1, RBPMS, DDAH2, RPL18, ATP6V1G2, NKAPL, TCP11, MUC21, OR2B6, C6orf47, LST1, PRPF18, REEP3, PAFAH1B2, NUCB1, AIF1, RPL10L, CLC, GTF2H4, MGAT2, SLAIN2, SHC4, PRPF39, PURG, ZKSCAN8, LGR5, GINM1, GALK2, IFIT5, H2AC17, PLEKHA4, NXT1

Column: 13059_2020_2080_MOESM1_ESM.docx-17-Gene
Genes (20): ZNF711, MAGT1, ACSL4, PDK3, PHEX, PTCHD1, BRWD3, COL4A6, DACH2, POLA1, CNKSR2, POU3F4, DNAAF6, ARX, ATRX, CHM, TBX22, OPHN1, EDA2R, SMPX

Column: 13059_2020_2080_MOESM1_ESM.docx-17-Gene_1
Genes (21): OFD1, RS1, DDX3X, PLS3, BCOR, TLR8, GPR101, USP9X, TLR7, NYX, ZIC3, DMD, F9, CLCN4, FGF13, CASK, CDKL5, PDHA1, ATP6AP2, MID1, FRMPD4

Column: 13059_2020_2080_MOESM1_ESM.docx-18-Gene
Genes (96): PLCB4, SIK2, BACH2, MYL9, RNF26, INCA1, H2AX, PRPF4, DCTN4, RABEP1, HOOK1, EMILIN2, CSPG5, SCAP, MACROH2A2, ACTN1, SLC31A1, SMCHD1, DPAGT1, PRF1, NECTIN1, TRIM24, INPP5D, PFN1, ZNF594, PRND, BSPRY, CORIN, NHERF4, NUP88, HELQ, ZFP36L1, PLD2, LAYN, MFRP, C12orf42, RNF167, NODAL, CDC25A, AIFM2, TYSND1, C2CD2L, HS3ST3A1, PPA1, WDR31, DHX30, PALD1, CREB5, PRDM8, HDHD3, MYOM1, MCAM, GJA10, GK2, DRC12, RASSF2, ABCG4, KIF9, ENO3, TGIF1, FGF5, CENATAC, CAMTA2, CHRNE, NAA11, LPIN2, ASCL1, ANTXR2, PAH, FOXP2, RPAIN, RPS25, CASP8AP2, CDC26, NPFFR1, ATP10D, SLC37A4, HYOU1, USP2, EIF4EBP2, SMARCC1, ZFP3, KLHL18, HMBS, MINK1, C1QTNF5, VPS11, SMIM3, ABRAXAS1, SLC25A11, SAG, ATG16L1, THY1, TRAPPC4, MAP4, ZNF831
